Paper: PMC6895798
Gene lists read by software from the paper's tables and supplementary files (Rummagene). Names were converted to human gene symbols, whatever the organism studied; row order is not kept.

Column: genes-10-00923.nxml--Proteins
Caption: DA proteins were coded by genes associated with reproductive traits according to QTL position (**Table 4**)  Ten genes that code for differentially abundant proteins in the current experiment mapped to genomic regions associated with reproductive traits in cattleNNTACAT2TXNEZRTCP1CCT8CAPN1LAP3FSTSERPINE2
Genes (31): ACAT2 ACLY AIFM1 ASPN CYP11A1 DDX17 DHCR24 EIF4B FASN FBN1 FDXR FST H1-0 HMGCS1 IDH3A LAMB2 LMCD1 LONP1 LSS MACROH2A2 NDUFC2 NNT PRELP PTN QPRT RBP1 SERPINA3 SERPINE2 TNXB TPD52 VCAN
